Gene lists read by software from the paper's tables and supplementary files (Rummagene). Names were converted to human gene symbols, whatever the organism studied; row order is not kept.

Genes (8): CD14 CD4 CD40 CD5 CD80 CD86 CD8A MRC1
Column: vetres-41-40.nxml--Antigen
Caption: Monoclonal antibodies used for surface molecule labelingCD4CD5CD8CD1cCD11bCD11cCD14CD45RACD80CD86MHC IICD206CD40

Paper: PMC2839791
